Paper: PMC11213919
Gene lists read by software from the paper's tables and supplementary files (Rummagene). Names were converted to human gene symbols, whatever the organism studied; row order is not kept.

Column: 41598_2024_Article_66059.nxml-Table_2-PBMCs_cell_type
Genes (23): CD44 CD59 CD6 CD247 PTPRC CD3D CD180 CD58 CD8A ALCAM CD4 ICAM3 ITGB2 CD37 CD3G CD244 CD99 ICAM1 CD47 CD163 CD22 CD5 CD9

Column: 41598_2024_Article_66059.nxml-Table_4-Species
Genes (16): CCL4 IFIT1 ISG15 IL17A TNFAIP3 IL1B CCL3 IRF4 IL17F VCAN IFIH1 CCL2 STAT1 SATB1 IL1A IFIT3

Column: 41598_2024_66059_MOESM3_ESM.xlsx-Suppl_3_Sheep_DAP-Unnamed_2
Genes (68): NUDC PSMB10 LMNB1 IFIH1 ISG20 NUCKS1 PSTPIP1 DDX3X CLIC5 SSRP1 IL1RN BCL2A1 G3BP1 IL17F SCAF8 CDKN1B RBM19 HLA-A PDCD4 MAK16 MAT2A TNFAIP3 CNP SLC3A2 ICAM1 IL1B OXR1 LARS1 TRAP1 DDX21 ACTN4 DNAJC7 GARS1 RBM3 LSP1 POLR1C PPA1 S100A11 NACA IRF4 YME1L1 WDR36 GRWD1 WDR74 NPM3 STAT3 NOP16 CCL4 WARS1 EIF4G2 NOLC1 SATB1 EIF3I EIF4E2 ATP6AP1 CARS1 APOBEC3A STAT1 EIF4G1 PDCD11 DDX5 USP10 NSUN2 OAT PABPC1 MATR3 TRMT2A IRF1

Column: 41598_2024_66059_MOESM4_ESM.xlsx-Suppl_4_Human_DAP-Unnamed_2
Genes (170): SNRNP200 EPSTI1 MX2 RIPOR1 SPRR2D RIPK2 GGT7 EPB41L3 EBI3 USP3 RIN1 VCAN TTR POMP CASP9 NEU1 PALS1 GULP1 KIAA0825 ALKBH4 PDCD11 CHD4 B3GAT3 BBS2 LGALS3BP SIGMAR1 ACOD1 SEMA4B RDH14 IL4I1 LTBP1 TOR1AIP1 PTX3 MPEG1 CCL3 SPATA20 SPN PTGS2 POSTN HERC5 NOTCH1 DDX41 PSG4 NOL6 ISG15 CCL2 OASL CSF1R IL6 ZNF592 DOCK4 PRAM1 TIMP2 BRD2 CXCL8 FOSL2 SERPINB2 CNOT8 EMILIN2 PELO AHNAK IL1B CD93 CCR1 MX1 IDO1 TNF INHBA PELI1 ERGIC3 CCL4 LAIR1 CCL8 PAPSS2 IRF7 RRBP1 CASKIN2 ECE1 QSER1 IFIT3 FLII CCL3L1 TMEM181 GBP5 IRAK2 GBP7 SFSWAP KANK1 KYNU SPC24 TGFB1 SORL1 FBN2 DDX17 PTGFRN CD274 PRPF18 TNIP3 CDC50A IL1RN EIF5A2 EHMT1 MYCT1 FCN1 COX15 FZD6 IFIT2 NBN VCAM1 TRAF1 BST1 FGD5 JADE2 PIK3AP1 CXCL1 CYP7B1 WBP11 IFI44 LILRB4 CD14 TAOK1 CTSL ADGRE2 WTAP PCBP2 RIN2 HELZ2 PFKFB3 RBMX IL1A URB1 ISG20 CXCL5 CR1 PFDN2 REEP3 JAML TGFBI COXFA4L3 MACROH2A1 TGM5 CD163 CEP128 IFIT1 CCNH SLAMF7 ZNF217 YTHDC2 GBP4 PRF1 CXCL10 SIGLEC16 COL1A1 JCAD RAF1 NCS1 CXCL2 HMGCS1 YTHDF3 APOBEC3A LRRFIP1 IFIH1 COQ10B H3C1 WAC CYP1B1 LILRA3 ENTPD1 MYEF2 CYTH2

Column: 41598_2024_66059_MOESM8_ESM.xlsx-Suppl_8_PPI_network_MCODE-Unnamed_1
Genes (55): EIF3I GBP5 MX1 CXCL5 CXCL2 STAT1 NSUN2 GBP4 IFI44 HERC5 MAK16 PTGS2 WDR74 EIF4G2 IL6 TNF CXCL1 CD163 EIF4E2 IL1A IL17A POLR1C IL1RN ISG20 VCAM1 CXCL8 IFIT2 IL1B NOLC1 OASL PABPC1 CCL4 IRF4 CXCL10 MX2 CCL3L3 IFIT1 IL17F DDX5 WDR36 IFIT3 STAT3 CD274 TGFB1 CCL8 ISG15 EIF4G1 DDX3X GRWD1 RBM19 PDCD11 CCL2 CCL3 CSF1R CCR1

Column: 41598_2024_66059_MOESM12_ESM.xlsx-Suppl_12_hub_proteins-Unnamed_1
Genes (9): CXCL10 IL17A STAT3 IL1B IL6 STAT1 IRF4 CXCL8 TNF

Column: 41598_2024_66059_MOESM13_ESM.xlsx-Suppl_13_sheep_cytohub-Unnamed_1
Genes (67): PSMB10 STAT3 WDR74 MAT2A NOP16 TRAP1 NPM3 NOLC1 NSUN2 IL1RN GARS1 LSP1 GRWD1 ISG20 PDCD4 RBM19 EIF4E2 DDX5 S100A11 EIF3A BCL2A1 CLIC5 IRF4 LMNB1 DDX3X IFIH1 DDX21 DNAJC7 SATB1 ITGB2 STAT1 WARS1 SLC3A2 PABPC1 SCAF8 IL17A ATP6AP1 TRMT2A PSTPIP1 SSRP1 G3BP1 LARS1 NACA MAK16 EIF3I CDKN1B NUCKS1 POLR1C RBM3 EIF4G1 MATR3 TNFAIP3 ACTN4 OAT PPA1 PDCD11 OXR1 CNP IRF1 ICAM1 NUDC USP10 YME1L1 IL1B IL17F EIF4G2 WDR36

Column: 41598_2024_66059_MOESM14_ESM.xlsx-Suppl_14_human_cytohub-Unnamed_1
Genes (168): JADE2 CXCL10 WAC FLII PFKFB3 CXCL1 CYP7B1 SPC24 GBP7 CHD4 CD274 SLAMF7 RIPOR1 ISG15 HELZ2 HMGCS1 LRRFIP1 BST1 MX1 PDCD11 NOL6 COX15 FGD5 ADGRE2 ZNF217 TAOK1 IL1B PCBP2 YTHDC2 COXFA4L3 IRAK2 CTSL CCL3 SFSWAP PIK3AP1 CDC50A TRAF1 MPEG1 RAF1 RIPK2 USP3 VCAN SIGMAR1 IRF7 KYNU TMEM181 PRAM1 APOBEC3A QSER1 CD14 TNF IFIH1 PTGFRN COL1A1 CCL2 POMP CR1 CCL8 RDH14 SNRNP200 PTX3 SERPINB2 PFDN2 SPN NCS1 SPRR2D IL1A JAML GULP1 WBP11 IDO1 PSG4 CASKIN2 TGM5 PELI1 GGT7 IL6 FZD6 RRBP1 RIN1 EPB41L3 URB1 FBN2 LTBP1 BBS2 DOCK4 H3C12 LGALS3BP DDX17 IFI44 IFIT3 COQ10B CCL3L1 IL1RN ZNF592 CASP9 CYTH2 EIF5A2 CD163 KIAA0825 JCAD CYP1B1 ENTPD1 RIN2 MYCT1 DDX41 CNOT8 IFIT2 GBP4 PAPSS2 CEP128 PELO RBMX ERGIC3 EHMT1 CCNH EPSTI1 KANK1 EBI3 PRF1 CXCL2 IL4I1 ALKBH4 YTHDF3 REEP3 NEU1 SEMA4B MACROH2A1 TNIP3 TIMP2 SORL1 ECE1 GBP5 MX2 PALS1 HERC5 TGFB1 AHNAK PTGS2 IFIT1 EMILIN2 B3GAT3 POSTN PRPF18 BRD2 TTR ACOD1 CCL4 LILRB4 NBN INHBA ISG20 VCAM1 CXCL8 CCR1 CSF1R OASL NOTCH1 CXCL5 FOSL2 CD93 LAIR1 MYEF2 FCN1 WTAP TOR1AIP1 SPATA20 TGFBI
